Paper: PMC10260402
Gene lists read by software from the paper's tables and supplementary files (Rummagene). Names were converted to human gene symbols, whatever the organism studied; row order is not kept.

Column: 41588_2023_1399_MOESM20_ESM.xlsx-Ext_Fig_3g-Unnamed_1
Genes (6): CCL2, CCL5, CXCL1, CXCL10, IL10, IL6

Column: 41588_2023_1399_MOESM4_ESM.xlsx-C_T21_RNAseq_HSA21_genes_GSEA-Query; 41588_2023_1399_MOESM4_ESM.xlsx-F_MYD88_x_T21_RNAseq_HSA21-Gene_name; 41588_2023_1399_MOESM4_ESM.xlsx-G_STAT3_x_T21_RNAseq_HSA21-Gene_name; 41588_2023_1399_MOESM4_ESM.xlsx-H_COX5A_x_T21_RNAseq_HSA21-Gene_name; 41588_2023_1399_MOESM5_ESM.xlsx-C_CRP_-_Transcriptome-Gene_name; and 1 more
Caption: Down syndrome (163 male and 141 female) versus 96 euploid controls (44 male and 5**2**)  Whole-blood transcriptome analysis. Differential gene expression in whole blood was evaluated using DESeq2 with age, sex and sample source as covariates. GSEA was carried out using Hallmark gene sets and either log2-transformed fold-changes (for transcriptome studies) or Spearman ρ values (for correlations) as the ranking metric. GSEA was used to test for the enrichment of specific gene sets among upregulated or downregulated mRNAs or among positively or negatively correlated features. In all cases, to adjust for multiple hypothesis testing, q values were calculated from P values using the BH approach. a, DESeq2 differential expression analysis results for whole-blood transcriptome, comparing individuals with T21 (n = 304, 163 male and 141 female) to euploid controls (D21, n = 96, 44 male and 52 female). b, GSEA results with Hallmark gene sets for the whole-blood transcriptome comparison of individuals with T21 (n = 304) to euploid (D21, n = 96) controls. c, GSEA results with Hallmark gene sets for whole-blood gene expression correlations between HSA21- and non-HSA21-encoded genes in individuals with T21 only (n = 304). d, Spearman correlation analysis of whole-blood gene expression between IFNAR1 against all other detected genes in individuals with T21 (n = 304), P values determined by permutation test. e, Spearman correlation analysis of whole-blood gene expression between DYRK1A against all other detected genes in individuals with T21 (n = 304), P values determined by permutation test. f, Spearman correlation analysis of whole-blood gene expression between MYD88 against all other detected genes in individuals with T21, P values determined by permutation test. g, Spearman correlation analysis of whole-blood gene expression between STAT3 against all other detected genes in individuals with T21 (n = 304), P values determined by permutation test. h, Spearman correlation analysis of whole-blood gene expression between COX5A against all other detected genes in individuals with T21 (n = 304), P values determined by permutation test
Genes (124): ABCG1, ADAMTS1, ADAMTS5, ADARB1, AGPAT3, AIRE, APP, ATP5PF, ATP5PO, BACE2, BACH1, BRWD1, BTG3, C21orf58, C21orf91, C2CD2, CBR1, CBR3, CCT8, CFAP298, CFAP410, CHAF1B, COL18A1, COL6A1, COL6A2, CRYZL1, CSTB, CYYR1, DIP2A, DNAJC28, DONSON, DOP1B, DYRK1A, ERG, ETS2, EVA1C, GABPA, GART, GATD3, GET1, HEMK2, HLCS, HMGN1, HSPA13, ICOSLG, IFNAR1, IFNAR2, IFNGR2, IL10RB, ITGB2, ITSN1, KCNE1, KCNJ15, LOC102723475, LOC102724023, LOC102724594, LRRC3, LSS, LTN1, MAP3K7CL, MCM3AP, MIS18A, MORC3, MRPL39, MRPS6, MX1, MX2, NDUFV3, NRIP1, OLIG1, OLIG2, PAXBP1, PCBP3, PCNT, PDE9A, PDXK, PFKL, PIGP, PKNOX1, POFUT2, PRDM15, PRMT2, PSMG1, PTTG1IP, PWP2, RBM11, RCAN1, RIPK4, RRP1, RRP1B, RUNX1, RWDD2B, S100B, SAMSN1, SCAF4, SETD4, SIK1, SLC19A1, SLC37A1, SLC5A3, SLX9, SOD1, SON, SPATC1L, SUMO3, SYNJ1, TFF3, TIAM1, TMEM50B, TMPRSS3, TRAPPC10, TRPM2, TSPEAR, TTC3, U2AF1, UBASH3A, UBE2G2, URB1, USP16, USP25, VPS26C, WDR4, YBEY, ZBTB21

Column: 41588_2023_Article_1399.pdf-41-LIPI
Genes (11): CBR1, IFNAR1, IFNGR2, KCNJ6, PDXK, PRMT2, RCAN1, RRP1B, SLC19A1, TIAM1, UMODL1
